Gene lists read by software from the paper's tables and supplementary files (Rummagene). Names were converted to human gene symbols, whatever the organism studied; row order is not kept.

Genes (67): ALK, APP, ATRX, AXL, BACH2, BCL2, BCL2L11, BNIP3, BRAF, CASP8, CD40, CDKN2A, CFLAR, CYLD, DIABLO, DNMT1, EGFR, FADD, FAS, FASLG, FLT3, GATA3, HAT1, HDAC9, HSP90AA1, HSPA4, ID1, IDH1, IDH2, IPMK, ITPK1, KLF9, LEF1, MAP3K7, MAPK8, MLKL, MPG, MYC, MYCN, OTULIN, PANX1, PLK1, RIGI, RIPK1, RIPK3, RNF31, SIRT1, SIRT2, SIRT3, SLC39A7, SPATA2, SQSTM1, STAT3, STUB1, TARDBP, TERT, TLR3, TNF, TNFRSF1A, TNFRSF1B, TNFRSF21, TNFSF10, TRAF2, TRIM11, TSC1, USP22, ZBP1
Column: Table_2.xlsx-Sheet1-Genes
Caption: reports on necroptosis and obtained 67 necroptosis-related genes, details of which are displayed in **Supplementary Table 2**  A list of necroptosis-related genes  Click here for additional data file

Genes (31): ATRX, AXL, BCL2L11, BNIP3, BRAF, CD40, CDKN2A, CFLAR, DNMT1, FAS, GATA3, ID1, IDH1, IPMK, KLF9, LEF1, MAP3K7, MAPK8, MLKL, MYC, OTULIN, PLK1, RIGI, SIRT1, SIRT3, TERT, TNFRSF1B, TRAF2, TRIM11, TSC1, ZBP1
Column: Table_3.xlsx-Sheet1-Necroptosis-related_genes
Caption: (|log fold-change|>1.0 and p < 0.05), we identified a total of 291 nrlncRNAs ( **Supplementary Table 3**)  A list of necroptosis-related lncRNAs in BLCA  Click here for additional data file

Paper: PMC9270023
